Paper: PMC3614848
Source: Rummagene, which extracts columns of genes from supplementary tables. Genes are given as human symbols even where the study used another organism, and not in the table's order.

Column: IJBS-7-273.nxml--Node_1
Caption: of trusted, true associations. The results from a STRING search are visualised in Figure **1**  The combined score between pair of proteinsEP300VHLTP53VEGFATCEB2BCL2FLT1GLUT1MDM2HIF1αBAXSurvivinBBC3GLUT2
Genes (14): ATM, BAX, BBC3, BCL2, CA9, ELOB, EP300, HIF1A, KDR, SLC2A1, SLC2A2, SLC2A4, TP53, VEGFA

Column: IJBS-7-273.nxml--Node_2
Genes (9): BAX, BCL2, ELOB, EP300, FLT1, MDM2, TP53, VEGFA, VHL

Column: IJBS-7-273.nxml--Node_1_1
Genes (11): ATM, BAX, BBC3, BCL2, CA9, EP300, SLC2A1, SLC2A4, SLC2A5, TP53, VEGFA

Column: IJBS-7-273.nxml--Node_2_1
Genes (12): BAX, BBC3, BCL2, ELOB, EP300, FLT1, MDM2, SLC2A1, SLC2A2, TP53, VEGFA, VHL
